Paper: PMC13691738
Gene lists read by software from the paper's tables and supplementary files (Rummagene). Names were converted to human gene symbols, whatever the organism studied; row order is not kept.

Column: v1.xml-Table_1-Antigen
Genes (9): AMHR2 AXL CD70 CSPG4 DLL3 EGFR ERBB2 MUC1 ROR1
